Paper: PMC1654159
Gene lists read by software from the paper's tables and supplementary files (Rummagene). Names were converted to human gene symbols, whatever the organism studied; row order is not kept.

Column: 1471-2164-7-281.nxml--Predicted_wallaby_orthologue
Caption: We sequenced a **1**  Percent identity between wallaby proteins and orthologuesMCCD1BAT1ATP6V1G2NFKBIL1LTATNFLTBNCR3AIF1*BAT2BAT3APOMC6orf47
Genes (12): AIF1, APOM, ATP6V1G2, BAG6, C6orf47, LTA, LTB, MCCD1, NCR3, NFKBIL1, PRRC2A, TNF
